Paper: PMC10832399
Source: Rummagene, which extracts columns of genes from supplementary tables. Genes are given as human symbols even where the study used another organism, and not in the table's order.

Column: sj-xlsx-1-evb-10.1177_11769343241227331.xlsx-Sheet1-Unnamed_2
Genes (221): AMBRA1, APOL1, ARNT, ARSA, ARSB, ATF4, ATF6, ATG10, ATG101, ATG12, ATG13, ATG14, ATG16L1, ATG16L2, ATG2A, ATG2B, ATG3, ATG4A, ATG4B, ATG4C, ATG4D, ATG5, ATG7, ATG9A, ATG9B, ATIC, BAG1, BAG3, BAK1, BAX, BCL2, BCL2L1, BECN1, BID, BIRC5, BIRC6, BNIP1, BNIP3, BNIP3L, CALCOCO2, CAMKK2, CANX, CAPN1, CAPN10, CAPN2, CAPNS1, CASP1, CASP3, CASP4, CASP8, CCL2, CCR2, CD46, CDKN1A, CDKN1B, CDKN2A, CFLAR, CHMP2B, CHMP4B, CLN3, CTSB, CTSD, CTSL, CX3CL1, CXCR4, DAPK1, DAPK2, DDIT3, DIRAS3, DLC1, DNAJB1, DNAJB9, DRAM1, EDEM1, EEF2, EEF2K, EGFR, EIF2AK2, EIF2AK3, EIF2S1, EIF4EBP1, EIF4G1, ERBB2, ERN1, ERO1A, FADD, FAS, FKBP1A, FKBP1B, FOS, FOXO1, FOXO3, GAA, GABARAP, GABARAPL1, GABARAPL2, GAPDH, GNAI3, GOPC, GRID1, GRID2, HDAC1, HDAC6, HGS, HIF1A, HSP90AB1, HSPA5, HSPA8, HSPB8, IFNG, IKBKB, IKBKE, IL24, IRGM, ITGA3, ITGA6, ITGB1, ITGB4, ITPR1, KIF5B, KLHL24, LAMP1, LAMP2, MAP1LC3A, MAP1LC3B, MAP1LC3C, MAP2K7, MAPK1, MAPK3, MAPK8, MAPK8IP1, MAPK9, MBTPS2, MLST8, MTMR14, MTOR, MYC, NAF1, NAMPT, NBR1, NCKAP1, NFE2L2, NFKB1, NKX2-3, NLRC4, NPC1, NRG1, NRG2, NRG3, P4HB, PARP1, PEA15, PELP1, PEX14, PEX3, PIK3C3, PIK3R4, PINK1, PPP1R15A, PRKAB1, PRKAR1A, PRKCD, PRKCQ, PRKN, PTEN, PTK6, RAB11A, RAB1A, RAB24, RAB33B, RAB5A, RAB7A, RAC1, RACK1, RAF1, RB1, RB1CC1, RELA, RGS19, RHEB, RPS6KB1, RPTOR, RUBCN, SAR1A, SERPINA1, SESN2, SH3GLB1, SIRT1, SIRT2, SPHK1, SPNS1, SQSTM1, ST13, STK11, SUPT20H, TBK1, TM9SF1, TMEM74, TNFSF10, TP53, TP53INP2, TP63, TP73, TSC1, TSC2, TUSC1, ULK1, ULK2, ULK3, USP10, UVRAG, VAMP3, VAMP7, VEGFA, VMP1, WDFY3, WDR45, WDR45B, WIPI1, WIPI2, ZFYVE1
